Paper: PMC9499870
Source: Rummagene, which extracts columns of genes from supplementary tables. Genes are given as human symbols even where the study used another organism, and not in the table's order.

Column: 43018_2022_431_MOESM5_ESM.xlsx-Fig_2a-Unnamed_0
Genes (8): FKBP5, TMPRSS2, PTGER4, MPHOSPH9, NDRG1, HERC3, ACSL3, ELL2

Column: 43018_2022_431_MOESM5_ESM.xlsx-Fig_2d-Unnamed_0
Genes (7): SNAI1, FN1, EPAS1, CDH2, SMAD3, SMAD2, WNT5A

Column: 43018_2022_431_MOESM5_ESM.xlsx-Fig_2e-Unnamed_0
Genes (6): SYP, ENO2, ASCL1, KRT5, TP63, CHGA

Column: 43018_2022_431_MOESM8_ESM.xlsx-Fig_5g-qPCR; 43018_2022_431_MOESM17_ESM.xlsx-ED_F9f-qPCR
Genes (11): SYP, TGFB1, CDH2, ENO2, ASCL1, EPAS1, WNT5A, CHGA, SMAD2, KRT5, TP63

Column: 43018_2022_431_MOESM8_ESM.xlsx-Fig_5h-qPCR
Genes (20): SNAI2, STAT1, EPAS1, CHGA, NANOG, SOX2, ASCL1, MYC, NOTCH1, KRT5, TWIST2, SNAI1, TGFB1, SYP, FN1, TP63, JAK1, CDH2, POU5F1, ENO2

Column: 43018_2022_431_MOESM8_ESM.xlsx-Fig_5k-Unnamed_0
Genes (17): ASCL1, SOX2, KRT8, JAK2, STAT2, KLF4, POU5F1, STAT1, JAK1, SYP, ENO2, VIM, RB1, CDH2, KRT18, STAT3, TP53

Column: 43018_2022_431_MOESM10_ESM.xlsx-ED_F2d-Unnamed_0; 43018_2022_431_MOESM10_ESM.xlsx-ED_F2d-Unnamed_8
Genes (17): SMAD2, ASCL1, SOX2, POU5F1, NANOG, TP63, CDH2, WNT5A, KRT5, EPAS1, CHGA, ENO2, KRT8, TGFB1, TP53, SYP, RB1

Column: 43018_2022_431_MOESM10_ESM.xlsx-ED_F2f-qPCR
Genes (17): STAT2, JAK1, SYP, TP63, ASCL1, SOX2, NANOG, JAK2, IL6ST, KRT5, VIM, STAT3, STAT1, CDH2, KLF4, OSMR, POU5F1

Column: 43018_2022_431_MOESM14_ESM.xlsx-ED_F6b-RNA-seq
Genes (5): JAK1, STAT3, IL6ST, STAT2, STAT1

Column: 43018_2022_431_MOESM13_ESM.xlsx-ED_F5a-TCGA_PanCancer_vs_SU2C; 43018_2022_431_MOESM13_ESM.xlsx-ED_F5b-TCGA_Cell_2015_vs_SU2C
Genes (8): STAT5A, JAK1, JAK2, STAT5B, STAT3, JAK3, STAT2, STAT1

Column: 43018_2022_431_MOESM15_ESM.xlsx-ED_F7d-Unnamed_0
Genes (6): SYP, KRT5, RB1, TP63, TP53, ASCL1

Column: 43018_2022_431_MOESM3_ESM.xlsx-Supplemental_Table_7-Supplemental_Table_7_AR_Score_and_lineage_specific_signatures_gene_lists
Caption: To investigate the mechanisms of lineage plasticity in TP53/RB**1**  Supplementary Tables 1–9
Genes (18): ELL2, NKX3-1, ADAM7, MAF, PMEPA1, GNMT, MPHOSPH9, NNMT, TMPRSS2, EAF2, FKBP5, CENPN, MED28, C1orf116, PTGER4, HERC3, ZBTB10, KLK2

Column: 43018_2022_431_MOESM3_ESM.xlsx-Supplemental_Table_7-Unnamed_1
Caption: To investigate the mechanisms of lineage plasticity in TP53/RB**1**  Supplementary Tables 1–9
Genes (12): HERC3, ZBTB10, PMEPA1, ELL2, FKBP5, EAF2, TMPRSS2, C1orf116, GNMT, NKX3-1, MPHOSPH9, PTGER4

Column: 43018_2022_431_MOESM3_ESM.xlsx-Supplemental_Table_7-Unnamed_2
Caption: To investigate the mechanisms of lineage plasticity in TP53/RB**1**  Supplementary Tables 1–9
Genes (64): FOLH1, ALOX15B, ASRGL1, ST8SIA1, ANO7, SLC51A, UPK1A, PGC, TSPAN8, TOX3, DOCK11, CWH43, TBXAS1, FGF13, DLL4, ANKRD1, SLC2A12, PPM1H, TRPV6, GFPT2, SERHL2, MUC2, TRPM8, ADGRV1, NKX3-1, ACP3, AR, CLDN3, CD24, CPNE4, DPP4, SPDEF, LTB, LMAN1L, NPTX2, PDE8B, FBP1, KLK3, KRT18, KCNN2, POTEM, C2, CHI3L2, RIMS1, HLA-DMB, KRT20, AMACR, INHBB, ALDH1A3, DCDC2, RAMP1, ERG, LMO7, PTPRN2, SYT7, ELOVL2, DNAJC12, CCK, PLA2G2A, PSCA, KMO, MB, KRT8, CSGALNACT1

Column: 43018_2022_431_MOESM3_ESM.xlsx-Supplemental_Table_7-Unnamed_3
Caption: To investigate the mechanisms of lineage plasticity in TP53/RB**1**  Supplementary Tables 1–9
Genes (62): CNTNAP3B, ARHGAP25, KRT34, COL17A1, FOXI1, CAV2, SH2D5, MMP3, CCN1, NGFR, BNC1, ITGA6, NRG1, IGFBP7, THBS2, MRC2, CAV1, GIMAP8, TP63, KRT5, HMGA2, KCNMA1, SERPINF1, NOTCH4, KRT15, SERPINB13, PDPN, NIPAL4, WNT7A, COL4A6, DLC1, IL1A, FAT3, ERG, KIRREL1, AEBP1, CSMD2, DKK1, MSRB3, FHL1, FLRT2, CLMB, DKK3, FGFR3, TAGLN, TNC, PWWP3B, KCNQ5, ANXA8L1, DLK2, SPARC, FJX1, IL33, SYNE1, JAG2, CDH13, KRT6A, JAM3, LTBP2, KRT14, KRT17, VSNL1

Column: 43018_2022_431_MOESM3_ESM.xlsx-Supplemental_Table_7-Unnamed_4
Caption: To investigate the mechanisms of lineage plasticity in TP53/RB**1**  Supplementary Tables 1–9
Genes (32): PCSK1, FOXA2, SYP, NKX2-1, BRINP1, POU3F2, SYT11, PROX1, SEC11C, SEM1, SOX2, SEZ6, MAP10, CARMIL3, RGS7, SCG3, EZH2, KCND2, ASCL1, ST8SIA3, NCAM1, SIAH2, ENO2, SVOP, INSM1, ELANE, NRSN1, CHGB, CHGA, MYCN, GNAO1, KCNB2

Column: 43018_2022_431_MOESM3_ESM.xlsx-Supplemental_Table_7-Unnamed_5
Caption: To investigate the mechanisms of lineage plasticity in TP53/RB**1**  Supplementary Tables 1–9
Genes (11): VIM, CDH2, SNAI2, DSP, FN1, DCN, SNAI1, CDH11, ZEB1, ZEB2, TWIST1

Column: 43018_2022_431_MOESM3_ESM.xlsx-Supplemental_Table_7-Unnamed_6
Caption: To investigate the mechanisms of lineage plasticity in TP53/RB**1**  Supplementary Tables 1–9
Genes (14): NOTCH4, WNT7A, ALDH1A1, PROM1, SOX2, KIT, KLF4, CD55, CD44, ALCAM, POU5F1, NANOG, PDPN, NES

Column: 43018_2022_431_MOESM11_ESM.xlsx-ED_F3a-qPCR
Genes (9): STAT2, JAK3, STAT3, JAK2, JAK1, TYK2, STAT5B, STAT1, STAT5A

Column: 43018_2022_431_MOESM16_ESM.xlsx-ED_F8d-Unnamed_0; 43018_2022_431_MOESM16_ESM.xlsx-ED_F8d-Unnamed_14
Genes (5): STAT3, STAT1, STAT2, JAK2, JAK1

Column: 43018_2022_431_MOESM12_ESM.xlsx-ED_F4b-qPCR
Genes (9): SOS1, STAT3, STAT1, SOS2, JAK2, PIK3CA, STAM2, STAT2, CREBBP

Column: 43018_2022_431_MOESM17_ESM.xlsx-ED_F9d-Unnamed_0
Genes (13): CREBBP, LEPR, SOS2, IL20RA, AKT1, STAT5B, SOS1, LIFR, PIM1, IFNAR2, IL15RA, JAK1, STAT6

Column: 43018_2022_431_MOESM4_ESM.xlsx-Fig_1b-Unnamed_0
Genes (13): OSMR, STAT3, CREBBP, STAT2, PIK3CA, STAT1, SOS1, JAK2, JAK1, STAM2, IL6ST, SOS2, CSF3R
